Gene lists read by software from the paper's tables and supplementary files (Rummagene). Names were converted to human gene symbols, whatever the organism studied; row order is not kept.

Genes (7): ABI1 ADCY2 ARAF BRAF CBL FGF1 AKT1
Column: oncotarget-11-2531-s002.xlsx-63_FRS2_related_pathways-Constitunent_proteins

Genes (8): FGF1 ADCY3 AKT1S1 ACTB FGF16 FGF10 BRAF CBL
Column: oncotarget-11-2531-s002.xlsx-63_FRS2_related_pathways-Unnamed_4

Genes (8): ADCY4 BRAP FGF16 FGF1 FGF10 ARAF FGF17 ACTG1
Column: oncotarget-11-2531-s002.xlsx-63_FRS2_related_pathways-Unnamed_5

Genes (9): FGF2 FGF17 BTC ADCY5 FGF18 FGF16 BAD AKT1 FGF10
Column: oncotarget-11-2531-s002.xlsx-63_FRS2_related_pathways-Unnamed_6

Genes (10): ARAF BRAF FGF4 FGF17 FGF19 FGF18 FGF16 CALM3 FGF2 ADCY7
Column: oncotarget-11-2531-s002.xlsx-63_FRS2_related_pathways-Unnamed_7

Genes (10): BRAP FGF17 CAMK2A ADCY8 AXL FGF19 FGF18 FGF2 FGF5 FGF4
Column: oncotarget-11-2531-s002.xlsx-63_FRS2_related_pathways-Unnamed_8

Genes (10): FGF5 BAIAP2 CUL3 FGF9 AKT1 FGF18 FGF19 FGF2 BTC FGF4
Column: oncotarget-11-2531-s002.xlsx-63_FRS2_related_pathways-Unnamed_9

Genes (10): FGF19 BCAR1 FGFR1 DAB2IP CALM3 FGF4 FGF2 AKT1S1 FGF9 FGF5
Column: oncotarget-11-2531-s002.xlsx-63_FRS2_related_pathways-Unnamed_10

Genes (13): FGFR4 FGFR3 ARAF FGFR1 FGF4 FGF2 FGF5 CAMK2A FGF7 BRAF DLG4 FGF9 FRS2
Column: oncotarget-11-2531-s002.xlsx-63_FRS2_related_pathways-Unnamed_11

Genes (14): CBL FGF4 FGF7 FRS3 FGFR1 FRS2 GAB1 FGF5 KL BRAP EGF BAD FGFR4 FGF9
Column: oncotarget-11-2531-s002.xlsx-63_FRS2_related_pathways-Unnamed_12

Genes (17): BCAR1 FGF7 KLB FGFR4 MAPK1 FGFR3 BRK1 FRS2 GRB2 EGFR CDKN1A FGF5 KL FRS3 FGF9 FGFR2 GAB1
Column: oncotarget-11-2531-s002.xlsx-63_FRS2_related_pathways-Unnamed_13

Genes (17): HRAS CDKN1B FGF7 BRAF FRS2 FGF9 GAB1 MAPK1 PTPN11 FGFR2 GRB2 ERBB2 FRS3 KLB MAPK3 KL BTC
Column: oncotarget-11-2531-s002.xlsx-63_FRS2_related_pathways-Unnamed_14

Genes (20): SOS1 MAPK3 FGFR2 PIK3R1 ERBB3 PTPN11 GAB1 FGFBP1 CALM3 GRB2 KL CHEK1 HRAS FRS2 BRAP KLB PIK3CA FGF9 MAPK1 FRS3
Column: oncotarget-11-2531-s002.xlsx-63_FRS2_related_pathways-Unnamed_15

Genes (20): MAPK1 PIK3R1 ERBB4 FGFR2 CHUK HRAS GRB2 KLB CAMK2A SOS1 GAB1 FGFBP1 PIK3CA BTC PTPN11 KRAS FRS2 RPS27A KL MAPK3
Column: oncotarget-11-2531-s002.xlsx-63_FRS2_related_pathways-Unnamed_16

Genes (19): MAPK3 PIK3CA UBA52 CAV1 CREB1 KRAS PTPN11 CALM3 FGFR1 HRAS PIK3R1 EREG RPS27A KLB NRAS MAPK1 FRS2 SOS1 GRB2
Column: oncotarget-11-2531-s002.xlsx-63_FRS2_related_pathways-Unnamed_17

Genes (19): FGFR2 FRS3 RPS27A PTPN11 MAPK1 KRAS FGF1 HRAS MAPK3 CAMK2A PPP2CA KL CDC42 NRAS UBA52 CUL3 PIK3R1 SOS1 UBB
Column: oncotarget-11-2531-s002.xlsx-63_FRS2_related_pathways-Unnamed_18

Genes (17): KLB GAB1 SOS1 UBA52 MAPK3 CDH5 FGFR3 PIK3CA DAB2IP CAMK4 NRAS FGF10 PTPN11 PPP2CA UBB KRAS PPP2CB
Column: oncotarget-11-2531-s002.xlsx-63_FRS2_related_pathways-Unnamed_19

Genes (17): PTPN11 DLG4 PIK3CA CDKN1A FGFR4 KRAS PPP2R1A UBB FGF16 MAPK1 PPP2CB NRAS GRB2 PIK3R1 SOS1 PPP2CA CRK
Column: oncotarget-11-2531-s002.xlsx-63_FRS2_related_pathways-Unnamed_20

Genes (15): EGF PTPN11 SOS1 PPP2CB FGF17 CDKN1B MAPK3 PIK3R1 HRAS CTNNA1 PLCG1 PIK3CA PPP2R1A FRS2 MAPK1
Column: oncotarget-11-2531-s002.xlsx-63_FRS2_related_pathways-Unnamed_21

Genes (13): PIK3R1 MAPK3 CTNND1 PTPN11 CHUK EGFR FGF18 PPP2R1A FRS3 KRAS RPS27A PLCG1 NRAS
Column: oncotarget-11-2531-s002.xlsx-63_FRS2_related_pathways-Unnamed_22

Genes (14): FGF19 GAB1 CUL3 COL2A1 RPS27A SPRY2 PLCG1 PTPN11 PIK3CA NRAS SHC1 CREB1 ERBB2 MAPK1
Column: oncotarget-11-2531-s002.xlsx-63_FRS2_related_pathways-Unnamed_23

Genes (15): SOS1 CRK PIK3R1 FGF2 COL3A1 CYBA PIK3CA RPS27A SRC SPRY2 SHC1 ERBB3 MAPK3 PTPN11 GRB2
Column: oncotarget-11-2531-s002.xlsx-63_FRS2_related_pathways-Unnamed_24

Genes (14): SOS1 FGF4 SHC1 SRC HRAS PLCG1 UBA52 CRKL PIK3R1 CYBB NRAS COL4A2 SPRY2 ERBB4
Column: oncotarget-11-2531-s002.xlsx-63_FRS2_related_pathways-Unnamed_25

Genes (13): KL UBB PPP2CA CYFIP1 EREG FGF5 COL4A3 PIK3CA UBA52 SOS1 SRC CUL3 PLCG1
Column: oncotarget-11-2531-s002.xlsx-63_FRS2_related_pathways-Unnamed_26

Genes (11): PPP2CA FER FGF7 COL6A2 CYFIP2 UBB PIK3R1 UBA52 PPP2CB DAB2IP KLB
Column: oncotarget-11-2531-s002.xlsx-63_FRS2_related_pathways-Unnamed_27

Genes (10): PPP2CB DAB2IP FES PPP2R1A KRAS COL6A3 FGF9 PLCG1 DLG4 UBB
Column: oncotarget-11-2531-s002.xlsx-63_FRS2_related_pathways-Unnamed_28

Genes (9): DLG4 EGF COL9A1 PTPN11 MAPK1 PPP2R1A PPP2CA FGF1 FGFR1
Column: oncotarget-11-2531-s002.xlsx-63_FRS2_related_pathways-Unnamed_29

Genes (9): MAPK3 PTPN11 EGF EGFR FGF10 FGFR2 PPP2CB RPS27A COL9A3
Column: oncotarget-11-2531-s002.xlsx-63_FRS2_related_pathways-Unnamed_30

Genes (9): FGFR3 CREB1 ERBB2 FGF16 EGFR PPP2R1A NRAS RPS27A SHC1
Column: oncotarget-11-2531-s002.xlsx-63_FRS2_related_pathways-Unnamed_31

Genes (9): FGF17 ERBB3 FGFR4 CRK PTPN11 ELMO1 SHC1 SOS1 PIK3CA
Column: oncotarget-11-2531-s002.xlsx-63_FRS2_related_pathways-Unnamed_32

Genes (9): FGF18 ELMO2 CRKL FRS2 SPRY2 RPS27A PIK3R1 SOS1 ERBB4
Column: oncotarget-11-2531-s002.xlsx-63_FRS2_related_pathways-Unnamed_33

Genes (9): FRS3 SPRY2 SHC1 CUL3 ERBB2 EREG PLCG1 SRC FGF19
Column: oncotarget-11-2531-s002.xlsx-63_FRS2_related_pathways-Unnamed_34

Genes (9): PPP2CA SRC ERBB3 UBA52 FYN SOS1 DAB2IP FGF2 FGF1
Column: oncotarget-11-2531-s002.xlsx-63_FRS2_related_pathways-Unnamed_35

Genes (9): UBB DLG4 SPRY2 GRB2 FGF4 UBA52 ERBB4 FGF10 PPP2CB
Column: oncotarget-11-2531-s002.xlsx-63_FRS2_related_pathways-Unnamed_36

Genes (8): FGF16 HBEGF EGF EREG UBB SRC PPP2R1A FGF5
Column: oncotarget-11-2531-s002.xlsx-63_FRS2_related_pathways-Unnamed_37

Genes (7): UBA52 FGF1 FGF7 HRAS EGFR PTPN11 FGF17
Column: oncotarget-11-2531-s002.xlsx-63_FRS2_related_pathways-Unnamed_38

Genes (7): IL17RD FGF9 RPS27A FGF18 FGF10 UBB ERBB2
Column: oncotarget-11-2531-s002.xlsx-63_FRS2_related_pathways-Unnamed_39

Genes (6): FGFR1 ERBB3 IRS1 FGF19 SHC1 FGF16
Column: oncotarget-11-2531-s002.xlsx-63_FRS2_related_pathways-Unnamed_40

Genes (6): FGF2 FGFR2 SOS1 ERBB4 FGF17 IRS2
Column: oncotarget-11-2531-s002.xlsx-63_FRS2_related_pathways-Unnamed_41

Genes (6): FGF4 EREG KIT SPRY2 FGFR3 FGF18
Column: oncotarget-11-2531-s002.xlsx-63_FRS2_related_pathways-Unnamed_42

Genes (6): FGF5 SRC KITLG FGF19 FGFR4 FGF1
Column: oncotarget-11-2531-s002.xlsx-63_FRS2_related_pathways-Unnamed_43

Genes (6): FGF10 UBA52 FGF2 FOXO1 KL FGF7
Column: oncotarget-11-2531-s002.xlsx-63_FRS2_related_pathways-Unnamed_44

Genes (6): FGF9 FGF4 FOXO3 KLB FGF16 UBB
Column: oncotarget-11-2531-s002.xlsx-63_FRS2_related_pathways-Unnamed_45

Genes (5): FGFR1 FGF17 FGF5 FOXO4 KRAS
Column: oncotarget-11-2531-s002.xlsx-63_FRS2_related_pathways-Unnamed_46

Genes (5): FGF18 KSR1 FGFR2 FGF7 FRS2
Column: oncotarget-11-2531-s002.xlsx-63_FRS2_related_pathways-Unnamed_47

Genes (5): FRS3 FGFR3 LAMTOR3 FGF9 FGF19
Column: oncotarget-11-2531-s002.xlsx-63_FRS2_related_pathways-Unnamed_48

Genes (5): FGFR1 FGF2 MAP2K1 FGFR4 FYN
Column: oncotarget-11-2531-s002.xlsx-63_FRS2_related_pathways-Unnamed_49

Genes (5): FOXO1 GRAP FGF4 MAP2K2 FGFR2
Column: oncotarget-11-2531-s002.xlsx-63_FRS2_related_pathways-Unnamed_50

Genes (5): FOXO3 FGF5 MAPK1 GRAP2 FGFR3
Column: oncotarget-11-2531-s002.xlsx-63_FRS2_related_pathways-Unnamed_51

Genes (5): FGFR4 MAPK3 FOXO4 GRB10 FGF7
Column: oncotarget-11-2531-s002.xlsx-63_FRS2_related_pathways-Unnamed_52

Genes (5): GRB2 VEGFD FRS2 FGF9 MARK3
Column: oncotarget-11-2531-s002.xlsx-63_FRS2_related_pathways-Unnamed_53

Genes (5): FLT1 GRB7 NF1 FRS3 FGFR1
Column: oncotarget-11-2531-s002.xlsx-63_FRS2_related_pathways-Unnamed_54

Genes (5): GSK3A NRAS FGFR2 FYN FLT4
Column: oncotarget-11-2531-s002.xlsx-63_FRS2_related_pathways-Unnamed_55

Genes (5): GSK3B FRS2 FGFR3 GRB2 NRG1
Column: oncotarget-11-2531-s002.xlsx-63_FRS2_related_pathways-Unnamed_56

Genes (5): FGFR4 FRS3 NRG2 HBEGF GRB7
Column: oncotarget-11-2531-s002.xlsx-63_FRS2_related_pathways-Unnamed_57

Genes (5): HRAS GSK3A FYN NRG4 FOXO1
Column: oncotarget-11-2531-s002.xlsx-63_FRS2_related_pathways-Unnamed_58

Genes (6): HSP90AA1 FOXO3 GRB2 PAQR3 GSK3B IL17RD
Column: oncotarget-11-2531-s002.xlsx-63_FRS2_related_pathways-Unnamed_59

Genes (5): FOXO4 HSPB1 HBEGF IRS1 PDGFA
Column: oncotarget-11-2531-s002.xlsx-63_FRS2_related_pathways-Unnamed_60

Genes (5): HRAS PDGFB IL17RD IRS2 FRS2
Column: oncotarget-11-2531-s002.xlsx-63_FRS2_related_pathways-Unnamed_61

Genes (6): IL17RD FRS3 KIT IRS1 PDGFRA HSP90AA1
Column: oncotarget-11-2531-s002.xlsx-63_FRS2_related_pathways-Unnamed_62

Genes (6): IRS1 IRS2 HSPB1 KITLG FYN PDGFRB
Column: oncotarget-11-2531-s002.xlsx-63_FRS2_related_pathways-Unnamed_63

Genes (6): PDPK1 KL IL17RD ITGAV GRB2 IRS2
Column: oncotarget-11-2531-s002.xlsx-63_FRS2_related_pathways-Unnamed_64

Genes (6): ITPR1 PEA15 IRS1 JUP GRB7 KLB
Column: oncotarget-11-2531-s002.xlsx-63_FRS2_related_pathways-Unnamed_65

Genes (6): IRS2 ITPR2 KDR PEBP1 GSK3A KRAS
Column: oncotarget-11-2531-s002.xlsx-63_FRS2_related_pathways-Unnamed_66

Genes (6): KIT KSR1 ITGAV GSK3B ITPR3 PRKCA
Column: oncotarget-11-2531-s002.xlsx-63_FRS2_related_pathways-Unnamed_67

Genes (6): HBEGF LAMTOR3 JUP KIT PRKCB KITLG
Column: oncotarget-11-2531-s002.xlsx-63_FRS2_related_pathways-Unnamed_68

Genes (6): KITLG PRKCD KDR LCK HRAS KL
Column: oncotarget-11-2531-s002.xlsx-63_FRS2_related_pathways-Unnamed_69

Genes (6): KL IL17RD KIT KLB PRKCZ LYN
Column: oncotarget-11-2531-s002.xlsx-63_FRS2_related_pathways-Unnamed_70

Genes (6): MAP2K1 PTK2 IRS1 KLB KRAS KITLG
Column: oncotarget-11-2531-s002.xlsx-63_FRS2_related_pathways-Unnamed_71

Genes (6): KSR1 RAF1 MAP2K2 KRAS IRS2 KL
Column: oncotarget-11-2531-s002.xlsx-63_FRS2_related_pathways-Unnamed_72

Genes (6): ITPR1 RASA1 KLB LAMTOR3 MAPK1 KSR1
Column: oncotarget-11-2531-s002.xlsx-63_FRS2_related_pathways-Unnamed_73

Genes (6): LAMTOR3 RASA2 KRAS MAPK3 MAP2K1 ITPR2
Column: oncotarget-11-2531-s002.xlsx-63_FRS2_related_pathways-Unnamed_74

Genes (6): MAP2K2 MARK3 RASA3 MAP2K1 ITPR3 KSR1
Column: oncotarget-11-2531-s002.xlsx-63_FRS2_related_pathways-Unnamed_75

Genes (6): KIT MAPK1 MAP2K2 LAMTOR3 MLST8 RASA4
Column: oncotarget-11-2531-s002.xlsx-63_FRS2_related_pathways-Unnamed_76

Genes (6): MTOR KITLG MAPK11 MAP2K1 RASAL1 MAPK1
Column: oncotarget-11-2531-s002.xlsx-63_FRS2_related_pathways-Unnamed_77

Genes (6): MAPK12 MAP2K2 KL NF1 MAPK3 RASAL2
Column: oncotarget-11-2531-s002.xlsx-63_FRS2_related_pathways-Unnamed_78

Genes (6): NRAS MAPK1 RASAL3 MARK3 MAPK13 KLB
Column: oncotarget-11-2531-s002.xlsx-63_FRS2_related_pathways-Unnamed_79

Genes (6): MAPK14 MLST8 KRAS MAPK11 RASGRP1 NRG1
Column: oncotarget-11-2531-s002.xlsx-63_FRS2_related_pathways-Unnamed_80

Genes (6): RBX1 MAPK3 MTOR NRG2 KSR1 MAPK12
Column: oncotarget-11-2531-s002.xlsx-63_FRS2_related_pathways-Unnamed_81

Genes (6): MAPK13 NRG4 MAPKAPK2 LAMTOR3 NCK1 RPS27A
Column: oncotarget-11-2531-s002.xlsx-63_FRS2_related_pathways-Unnamed_82

Genes (6): SHC1 MAP2K1 MAPK14 PAQR3 NCK2 MAPKAPK3
Column: oncotarget-11-2531-s002.xlsx-63_FRS2_related_pathways-Unnamed_83

Genes (6): MARK3 PDGFA SHC2 NF1 MAPK3 MAP2K2
Column: oncotarget-11-2531-s002.xlsx-63_FRS2_related_pathways-Unnamed_84

Genes (6): MAPKAPK2 MAPK1 MLST8 PDGFB SHC3 NRAS
Column: oncotarget-11-2531-s002.xlsx-63_FRS2_related_pathways-Unnamed_85

Genes (6): MAPKAPK3 PDGFRA SOS1 NRG1 MAPK3 MTOR
Column: oncotarget-11-2531-s002.xlsx-63_FRS2_related_pathways-Unnamed_86

Genes (5): SPRED1 NRG2 NCF1 MARK3 PDGFRB
Column: oncotarget-11-2531-s002.xlsx-63_FRS2_related_pathways-Unnamed_87

Genes (5): NRG4 MLST8 NCF2 PDPK1 SYNGAP1
Column: oncotarget-11-2531-s002.xlsx-63_FRS2_related_pathways-Unnamed_88

Genes (5): NCF4 PEA15 MTOR UBA52 PAQR3
Column: oncotarget-11-2531-s002.xlsx-63_FRS2_related_pathways-Unnamed_89

Genes (5): NCK1 PDE1A UBB NCF1 PEBP1
Column: oncotarget-11-2531-s002.xlsx-63_FRS2_related_pathways-Unnamed_90

Genes (5): PIK3CA NCF2 PDE1B WDR83 NCK2
Column: oncotarget-11-2531-s002.xlsx-63_FRS2_related_pathways-Unnamed_91

Genes (6): NF1 NCF4 YWHAB PIK3R1 PDE1C NCKAP1
Column: oncotarget-11-2531-s002.xlsx-63_FRS2_related_pathways-Unnamed_92

Genes (5): NCKAP1L NRAS NCK1 PDGFA PRKCA
Column: oncotarget-11-2531-s002.xlsx-63_FRS2_related_pathways-Unnamed_93

Genes (5): NCK2 PDGFB NF1 NRG1 PTK2
Column: oncotarget-11-2531-s002.xlsx-63_FRS2_related_pathways-Unnamed_94

Genes (5): PDGFRA NRG2 NOS3 PTPN11 NCKAP1
Column: oncotarget-11-2531-s002.xlsx-63_FRS2_related_pathways-Unnamed_95

Genes (5): NRG4 NCKAP1L PTPN6 PDGFRB NRAS
Column: oncotarget-11-2531-s002.xlsx-63_FRS2_related_pathways-Unnamed_96

Genes (5): NF1 PDPK1 NRG1 PAQR3 RAC1
Column: oncotarget-11-2531-s002.xlsx-63_FRS2_related_pathways-Unnamed_97

Genes (5): PDE1A NOS3 NRG2 PEA15 RAF1
Column: oncotarget-11-2531-s002.xlsx-63_FRS2_related_pathways-Unnamed_98

Genes (5): PDE1B PEBP1 NRAS NRG4 RASA1
Column: oncotarget-11-2531-s002.xlsx-63_FRS2_related_pathways-Unnamed_99

Genes (5): PDE1C RASA2 PAK1 PIK3CA NRG1
Column: oncotarget-11-2531-s002.xlsx-63_FRS2_related_pathways-Unnamed_100

Genes (5): NRG2 PDGFA PAK2 RASA3 PIK3CB
Column: oncotarget-11-2531-s002.xlsx-63_FRS2_related_pathways-Unnamed_101

Genes (5): PIK3R1 PDGFB NRG4 PAK3 RASA4
Column: oncotarget-11-2531-s002.xlsx-63_FRS2_related_pathways-Unnamed_102

Genes (5): PAQR3 PDGFRA RASAL1 PIK3R2 NRP2
Column: oncotarget-11-2531-s002.xlsx-63_FRS2_related_pathways-Unnamed_103

Genes (5): RASAL2 PLCG1 PDGFA PDGFRB PAK1
Column: oncotarget-11-2531-s002.xlsx-63_FRS2_related_pathways-Unnamed_104

Genes (5): RASAL3 PDPK1 PRKACA PAK2 PDGFB
Column: oncotarget-11-2531-s002.xlsx-63_FRS2_related_pathways-Unnamed_105

Genes (5): PDGFRA PRKACB PAK3 RASGRP1 PEA15
Column: oncotarget-11-2531-s002.xlsx-63_FRS2_related_pathways-Unnamed_106

Genes (5): PAQR3 PDGFRB RBX1 PRKACG PEBP1
Column: oncotarget-11-2531-s002.xlsx-63_FRS2_related_pathways-Unnamed_107

Genes (5): PRKAR1A PDPK1 RPS27A PIK3CA PDGFA
Column: oncotarget-11-2531-s002.xlsx-63_FRS2_related_pathways-Unnamed_108

Genes (5): PEA15 PRKAR1B PIK3CB SH2B3 PDGFB
Column: oncotarget-11-2531-s002.xlsx-63_FRS2_related_pathways-Unnamed_109

Genes (5): PRKAR2A PEBP1 PDGFRA PIK3R1 SHC1
Column: oncotarget-11-2531-s002.xlsx-63_FRS2_related_pathways-Unnamed_110

Genes (5): PIK3R2 SHC2 PDGFRB PRKAR2B PIK3CA
Column: oncotarget-11-2531-s002.xlsx-63_FRS2_related_pathways-Unnamed_111

Genes (5): PDPK1 PRKCD PLCG1 SHC3 PIK3CB
Column: oncotarget-11-2531-s002.xlsx-63_FRS2_related_pathways-Unnamed_112

Genes (5): SOCS1 PEA15 PRKACA PRKCE PIK3R1
Column: oncotarget-11-2531-s002.xlsx-63_FRS2_related_pathways-Unnamed_113

Genes (5): PIK3R2 PTK2 SOS1 PRKACB PEBP1
Column: oncotarget-11-2531-s002.xlsx-63_FRS2_related_pathways-Unnamed_114

Genes (5): PRKACG SPRED1 PGF RAF1 PLCG1
Column: oncotarget-11-2531-s002.xlsx-63_FRS2_related_pathways-Unnamed_115

Genes (5): PIK3CA PRKCA SRC PRKAR1A RAPGEF1
Column: oncotarget-11-2531-s002.xlsx-63_FRS2_related_pathways-Unnamed_116

Genes (5): RASA1 PRKAR1B SYNGAP1 PRKCB PIK3CB
Column: oncotarget-11-2531-s002.xlsx-63_FRS2_related_pathways-Unnamed_117

Genes (5): PRKAR2A PRKCD PIK3R1 THEM4 RASA2
Column: oncotarget-11-2531-s002.xlsx-63_FRS2_related_pathways-Unnamed_118

Genes (5): PRKCZ PRKAR2B TRIB3 RASA3 PIK3R2
Column: oncotarget-11-2531-s002.xlsx-63_FRS2_related_pathways-Unnamed_119

Genes (5): PRKCD PLCG1 TSC2 PTK2 RASA4
Column: oncotarget-11-2531-s002.xlsx-63_FRS2_related_pathways-Unnamed_120

Genes (5): UBA52 PRKCA PRKCE PTK2B RASAL1
Column: oncotarget-11-2531-s002.xlsx-63_FRS2_related_pathways-Unnamed_121

Genes (5): RASAL2 PRKCB PTK2 PXN UBB
Column: oncotarget-11-2531-s002.xlsx-63_FRS2_related_pathways-Unnamed_122

Genes (5): VAV1 PRKCD RAF1 RASAL3 RAC1
Column: oncotarget-11-2531-s002.xlsx-63_FRS2_related_pathways-Unnamed_123

Genes (5): RASGRP1 RAPGEF1 WDR83 PRKCZ RAF1
Column: oncotarget-11-2531-s002.xlsx-63_FRS2_related_pathways-Unnamed_124

Paper: PMC7335665
